Paper: PMC5946033 (part 2 of 2)
Gene lists read by software from the paper's tables and supplementary files (Rummagene). Names were converted to human gene symbols, whatever the organism studied; row order is not kept.

Column: Table_7.xlsx-Sheet1-GeneID; Table_7.xlsx-Sheet1-geneSymbol
Caption: Click here for additional data file
Genes (834): FKBP8, FBXW7, CCDC47, LRSAM1, ZNF41, NDST2, ZNF786, HDAC9, ZNF518A, TMX2, USP33, TDRD3, MRPL52, NAP1L4, SUN1, MKNK1, AUP1, TRMT13, FAM111A, CHMP1A, DENND4A, EML2, PUM1, CCDC136, NOL8, C6orf62, SKIC3, AZIN1, PCMT1, PPP6R2, SFT2D1, AP3D1, WDR26, TRAPPC10, FDXR, PYHIN1, ZNF248, WASHC3, FMR1, SRA1, CCDC88C, YIF1A, PIK3CD, CDV3, ZNF493, SMG1, TSLIG1, NPRL2, SNRPN, ATG13, PCIF1, SH3BP1, NFKBID, KCNAB3, PIH1D1, ACAD10, GYS1, PRPF38B, ZNF160, CCDC66, VPS39, RECQL5, ZNF468, MRPL46, MAN2A2, ABCD4, CD3D, TOR2A, ADAT1, VPS9D1, VEZT, RABGGTA, DPY30, CEP350, PTPN7, DPH7, U2AF1L4, RNF44, EIF4E3, ATOSB, SLC25A32, TRAPPC11, OAZ1, SAAL1, SH2D3A, RBM12, GRK6, NR2C2AP, PRPF4, HIVEP3, ELP2, RALGDS, LARP7, AIFM1, EHMT2, SKP2, ABCB7, PLAAT3, DHPS, MTRF1L, PIF1, ABLIM1, ZDHHC6, ZNF277, DPEP2, ZNF286A, TCTN3, NINL, USP36, APPL2, SEC24B, PHPT1, COG1, FAM161A, TBC1D10A, GDE1, CHD4, NUP160, FIRRM, NFS1, ALG8, AKTIP, ZNF555, ELAC1, MYO19, GPS1, MAN2C1, PLAGL1, FAM228B, SLC8B1, NUDT14, CYB5R1, ANP32E, PIAS3, TMEM185A, TYMP, SLC43A1, TRIM4, RARS2, JKAMP, MTERF3, SMNDC1, DEF8, USP37, RIGI, HELZ, ZNF773, HSPBP1, TMEM161B, ZMAT1, THADA, ZNF512, MITD1, DLG1, TRMU, DUS3L, TMEM179B, SUPT7L, ZNF200, SYVN1, TIAL1, STK25, VPS28, TBP, POU2F2, GPATCH4, MYCBP2, DHX29, RACK1, ARSG, PSMB8, PITRM1, DERL3, LUC7L, TBC1D31, GNMT, HADHA, GIGYF2, NDUFAF1, SNX4, IFI27, STK11, LAX1, ALG5, SH3GLB2, WDR37, ITGAM, REV1, EXOSC8, RPS6KA3, MARK2, ZNF30, ANAPC1, RABL2B, GUSB, DTX2, CDK5RAP1, TRPM7, PHF21A, PATJ, MON2, LYST, VNN2, BAZ2B, NEDD8-MDP1, SUGT1, GUF1, RNF25, OAZ2, PPP1R3F, TMEM273, IL16, SERBP1, ITGAE, HUS1, ZNF557, INPP5D, ARMH1, PSPH, PON2, TATDN3, ARFIP2, TFRC, BRD9, DCAF4, SLC7A6OS, C12orf43, HEXA, CBLB, ENTPD5, RPL30, TNKS, RSRC2, HAGHL, HDAC5, ACADVL, NUP43, ZNF683, MYO1F, CCDC7, AURKB, RBCK1, RFC1, SMN1, ARMH3, RAB2B, NOL9, CC2D1A, DDX55, ELOVL1, SCNM1, GUCD1, FCMR, HSPH1, ADCK5, AHCY, ZNF326, ZNF655, ARMC8, FLT3LG, SKIC8, SESN2, GNLY, ZNF587, BRIP1, SDR39U1, BEND5, SUPT20H, GNPAT, SETD5, TMEM216, IFT20, ZNF124, MTX3, API5, MASTL, LMBR1L, NLRP1, HLA-E, MINDY3, MGRN1, SYTL2, BTG3, COX18, NEK9, SCYL1, PPOX, SAMD9L, ZAP70, MECR, TRIT1, TRAF1, IP6K2, URI1, MARK3, GLCCI1, SEC16A, ATM, USP40, ZDHHC13, SNRNP40, NKG7, CFAP20, USP9X, HIPK1, RBM39, RB1CC1, CCDC141, MED15, TNPO1, WNK1, TMC6, PTPN6, GALNT7, FAM13B, KMT2A, PCNX3, MEF2B, COPS3, DMPK, CCHCR1, PSIP1, RBFOX2, NAA60, ZFP90, UQCRB, RNF216, PARP2, GGT7, PUM3, DPH5, IQCB1, GAB3, MRPL42, SENP6, AAAS, RALGAPB, RASAL3, OSBPL7, VPS13D, GPHRA, S100PBP, TEP1, ZNF692, TSLIG3C, CARD11, MBD4, ABCC10, MDN1, KRABD3, COP1, WDR91, NDUFS1, CAPN12, ST3GAL5, ATXN2L, NCAPG, QRICH1, FLAD1, RPLP0, SLC29A2, VKORC1, CORO1A, TAPBPL, GPAA1, PRXL2B, MIER1, POLDIP2, ARHGAP30, TSPYL2, BIRC6, RHOT2, LMF2, UROS, TSPAN32, LINS1, ARL4A, MARF1, SEC63, AKAP13, ST6GALNAC2, BAG6, PRPF40A, CDC27, EWSR1, RMDN1, BUB1, ZKSCAN5, RETREG3, HDGFL2, CELF1, ULK3, CUL9, SRSF10, ARFRP1, NKTR, PDXDC1, HDAC10, FYB1, KAT5, CHD8, HNRNPR, SNX1, PTPRC, PJA1, LAIR1, USP16, HDAC2, ABLIM2, PITPNB, FBXO38, ELP1, IRF3, RPAP1, RANBP10, SAT2, HCFC1R1, PPP6R3, PIKFYVE, INTS13, KCTD9, PREX1, ZNF45, OFD1, CAPRIN2, EPG5, ELMO2, ELF4, LDAF1, DPP7, CASTOR1, RNH1, PPP1R12C, SMG7, ZNF714, THOC2, SLTM, OSTM1, AP1G2, TMEM134, PROSER3, CS, CNOT3, NCOA4, TMEM218, DIS3, TMEM131L, DOCK5, CARS1, ZNF419, CYB561A3, DEPDC5, UBA7, KCNN4, DMAP1, MYO15B, WDR54, MIF4GD, NFRKB, CMC2, EZH2, HAGH, WDR62, ZMYND8, TBC1D17, CCSER2, FCHO1, POFUT2, CC2D1B, SLC15A4, SECISBP2, EIF1AD, NR2C1, SLC25A44, TIMELESS, ZBED5, SLC67A2, ZNF335, TNPO3, PCOLCE, ZFYVE19, PPID, TIA1, OTUD4, CSNK1G3, DGCR2, MRPL39, BAP1, FCRL6, PBK, CXCR3, SGSM3, WASHC4, KMT2E, CARS2, RMDN3, SERINC5, PRDX3, RINT1, SLAMF6, FCRL3, SIK3, SEC13, CDK13, MTOR, HERC4, TNFRSF25, STAU1, JADE2, ATP13A1, SYNCRIP, HIPK2, PRKCQ, RINL, RHPN1, TUT4, ZBTB20, GALT, PRKAG2, RBM26, MLH3, DBF4, PITPNM1, ARHGAP9, ANKS3, LCP2, NUP188, SF1, GALNT3, DNMT1, DHFR, AHDC1, EML3, CCDC51, NLRC3, CCDC90B, IRF1, XPO1, TCOF1, SHKBP1, DDX39A, PCID2, TUT1, TMEM161A, SYNE2, NSD3, ZNF83, TM2D2, ZNF250, RHEBL1, UCKL1, IKBKB, ECHDC2, DAZAP1, IQCN, NSD2, OSGEP, PSME3IP1, PICALM, DDX41, MTRF1, SIT1, FAM3A, GOLGA3, TMEM71, PBLD, PHTF2, RPS6KA4, NT5E, APIP, MPDU1, DDX52, NOA1, SMG5, SENP2, TUBGCP4, MTCH1, DHRS12, ARHGAP25, FECH, TGFBR3, DRAM2, WIPI1, CHFR, NPEPPS, AFAP1L2, SMYD4, DGKZ, MAP4K4, DDX54, UBR4, JMJD6, D2HGDH, ZNF350, PLSCR3, FBXW4, TSC2, RIPOR2, AGFG1, ARV1, DNAJC13, SON, YWHAB, EIF4G3, PRF1, GHDC, CHEK2, DBF4B, TSTD1, AOAH, R3HDM1, PAN2, FYRD1, TSR1, THEMIS2, ABCB6, ATRX, FKBP15, TRMT2A, MINK1, SLC12A7, CDC16, ZBTB17, TTC21B, KLHL18, ZZZ3, LSM12, NAA50, TVP23C-CDRT4, NDUFB8, OGA, HLA-F, CTDSPL2, NSMAF, TBC1D7, MMS19, FGR, GOLGB1, SART3, HMBOX1, CASP9, E4F1, ANKHD1, PRUNE1, FUOM, SLC38A1, GGA2, ITGAD, IGF1R, MIGA2, FBXO9, TENT4B, ETV7, PTPN22, RNF6, ATL2, TRANK1, RAPGEF6, IKBKE, AZI2, HACE1, UTP14A, RBM6, SFMBT2, KCTD10, ERMARD, ACBD4, IPO4, MXD4, WASHC2C, POLM, UBR2, DTX3, GGT1, TRIP12, SRP19, YWHAZ, DDHD2, ANKRD17, TOP6BL, PTBP2, KIDINS220, MPPE1, TJAP1, HERC1, RASSF2, ANAPC16, RAD23A, RABGAP1L, MKLN1, AAK1, NBEAL2, CRYZL1, TAF1C, UPF3A, PHC3, BCS1L, SENP7, RAD51D, ADAM17, TRIM26, CLN3, YY1AP1, ORC3, ELF2, EOLA1, CHD1, SAFB, DYM, BIN2, CYFIP2, MGAT4A, STK38, ARGLU1, UBE2D3, CCNQ, PDHB, TEX10, NVL, ATP2A3, ALDH6A1, SNRNP70, SPATA20, NMB, THRAP3, PIK3R5, POLE, ANO9, ZMYND10, ITIH4, RALGAPA1, YIPF3, NCOR2, NOL10, PIAS1, SSH1, DYRK4, FYTTD1, NUSAP1, STYXL1, CFAP410, CRNKL1, MRPL45, HOOK2, RASGRP2, TNFRSF10A, HLA-A, GMFB, NAT9, ITCH, PIP5K1A, USP19, DGLUCY, ASB1, DXO, BRWD3, CENPM, MRPL55, C5orf22, CIAPIN1, KHDC4, EFTUD2, MRS2, STAT4, LILRB1, GCSAM, FHIP1B, ARAF, TMEM63A, TTF2, PAPOLA, EIF2B4, MTMR14, TRIR, ADH5, MPV17, RPS6KA5, SCYL3, UBTF, ARAP1, ZNF189, CDYL, BLOC1S2, DDX5, RNF41, FAM76B, CDK12, SNRPA1, ARL13B, TMEM94, PYROXD2, SLC1A7, MEAF6, MPHOSPH6, RGL2, CIB1, ITGB2, UFSP2, FBF1, GPR137, NCOR1, CIDEB, UTS2, LIME1, CYP2D7, UBASH3A, ZNF444, ADAM15, BRD4, HNRNPDL, EIF2B2, RNF111, HPS3, ABCA7, SKAP1, INTS6, SGSH, SLC27A3, PDCD6IP, PCM1, SYNE1, HPS4, PHYKPL, CEACAM21, GBA2, OPTN, ZNF558, CLK2, IFNAR2, ECSCR, AIRIM, CCDC88A, CLK1, PKMYT1

Column: Table_5.xlsx-Sheet1-GeneID; Table_5.xlsx-Sheet1-geneSymbol
Caption: Click here for additional data file
Genes (1621): POP4, SARAF, CCDC15, IFT88, DDX5, BAZ2B, THRAP3, SPOP, JMJD4, HIBCH, ALG6, ISCA2, DGKE, THOC2, LBHD1, SLC38A10, ARL13B, KLHDC4, MED24, GBP5, TMEM25, STX16, ADAM15, PTPRC, ZNFX1, UBAP2L, GALK2, PGGT1B, EFHC2, TRAF6, SUMO1, USP28, TBCB, MPHOSPH9, IGHMBP2, LONRF3, MASTL, CDC42SE2, DROSHA, MSH2, C19orf47, CEP78, RBPJ, ZFR, SLMAP, CREB1, SLC39A13, CCND3, MAP3K8, HLA-A, SAXO6, IDE, PUM1, ZNF268, SIGIRR, USP1, SENP7, BICDL1, EML4, NT5C3B, PIBF1, LAIR1, MED1, OBSCN, CTC1, CAMK4, FAM111A, TUBD1, PRR5L, ZNF18, MESD, SMARCC1, USP8, USP10, MDC1, CLEC2D, CSPP1, PIK3CG, B3GALNT2, EEF1D, TTC38, GNB5, BTRC, TUBGCP4, TXNRD1, BRAP, PRC1, CEP164, IBTK, SMAP2, XAF1, IL4R, IDH3A, TGFBR3, NSD3, COMMD3, COG5, HMGCS1, LST1, UBE2G1, ZNF331, HSDL2, IMMP2L, PIGN, SETD2, SCML4, UBR2, NUDT9, CEMIP2, IL21R, TNFSF12-TNFSF13, NKTR, MTMR12, NUSAP1, TMEM222, EMSY, PLA2G15, CD3D, METTL15, NDUFAB1, ZNF600, SUPT6H, SEC14L1, CEP350, ZNF26, GEMIN2, PMM2, ZMYM5, CD53, CNTRL, CNST, ARAP1, ACD, IFT22, FBXL4, SERGEF, ASB3, TRIM16, NFYC, TCP11L2, SCAPER, CCR6, CAPRIN2, SEMA4D, SERPINB6, ST8SIA1, CRNKL1, BBS2, MAP3K10, ECHDC2, TRMT2B, ALG9, DGKZ, APEH, POLB, RIPOR2, RBX1, UBE2B, WBP4, CEP20, ERAP1, PDCD6IP, TM7SF3, ALKBH3, CREBBP, IKZF3, CRCP, FXN, ERCC6, ITGAL, GALNT1, SP100, RC3H1, POLG, EXOC1, RPRD1B, GIGYF2, TANGO6, IKBKE, KATNBL1, CELF1, MYCBP2, LARS1, SPPL2A, FOCAD, TMEM14B, ING3, MTDH, C2CD5, MFSD8, ANKAR, DESI2, SRSF4, SRRM1, RSAD1, NBR1, CHD6, CCDC107, DCP2, PABPC4, DPP7, RPE, GZMA, ZNF346, PMS1, GADD45A, PRKAR2A, TBL1XR1, RBL1, PWWP2A, SAT2, UPF3A, SLC7A6, MCCC1, ABHD14A, TNKS2, PKN2, PPP1CA, UBAP1, NASP, PAPOLA, FGGY, AP4B1, SMYD4, PPRC1, TSEN54, WIPF2, APEX2, MNAT1, GLCCI1, MYB, ESCO1, LTO1, GLMN, METAP2, CDC42SE1, KIAA1191, PROCA1, MRPL48, SLC25A36, TC2N, ANO10, TENT2, ATG10, LY9, MARCHF6, CTDP1, CGRRF1, CSTF3, SMPD4, OGG1, RBM4, KAT6B, INTS13, INTS10, MTCH2, FAM76A, NBPF12, LIN54, XKR8, CA5B, TATDN1, NOC2L, ELP1, ZRSR2, MAPKAPK3, MALT1, PSME3IP1, CCNC, RAB5IF, CCNG1, NRDC, NDUFB6, TASP1, PTPN2, NUP43, MSH6, THBS3, PAPSS1, ARFGAP2, TCAIM, ACTR10, MCRS1, PHTF1, TMX2, YJU2, RBM42, SLC25A17, HDAC3, TIMMDC1, KAT7, TTC7A, RBM27, TANGO2, REXO2, TRABD2A, ITGB2, NUDT22, RNF25, SIRT6, TMEM184C, NAPRT, TPRA1, KCNN4, INVS, TTC13, CAPN3, TNKS, FRMD8, UBXN11, EWSR1, GCSAM, DGLUCY, ABCD2, PBRM1, ILKAP, AEBP2, SEC61A2, DCAF12, RBM17, TRMT6, SPG11, RSRC1, MARCHF7, NAB1, TMEM117, MATK, METAP1, SIRPG, AP3S1, ABCA7, CERS5, TMEM71, CBLB, ITK, KMT2E, NUP153, TOP3B, PPP1R21, WDR45, YEATS2, RAB3IP, CENATAC, LAS1L, KATNIP, CALM1, C1orf162, SFI1, ALG5, YPEL5, CDC27, TRPV2, PAM, ZNF606, CD84, MLLT10, RNF8, CD46, CDC16, PRMT2, RC3H2, CDC5L, ARHGEF7, PXK, INO80E, LUC7L, ZNF266, FARS2, MIGA1, TTLL5, CHD4, TOP1MT, MED13L, ATF7IP2, IQCB1, CHD2, FNBP1, EPS15, SCAF11, PRPF38B, TRIM21, BUB1B, UCHL3, RPN1, OPA1, TBC1D2, ADCY7, ZNF33B, ZC3HC1, YY1AP1, HNRNPC, CAD, ABI3, EIF4G3, WASHC2C, SCLY, ZNF529, GCC2, SPECC1L, TIMM50, HERC4, SSBP2, MCTP2, RAB6A, SIN3A, FNDC3B, PRKDC, TMEM143, BMAL1, MACF1, TBC1D10A, PPP6R2, SETDB1, GOLGB1, LCMT1, SENP2, GLT8D1, NT5C3A, FBXO38, AHCTF1, ZBTB48, HMGN4, AAMP, ZNG1B, DNAL4, SLC44A2, TRDMT1, IMMT, SLC46A3, PMF1-BGLAP, NDST2, MDN1, ARB2A, ZNF250, ZNF302, TMEM14C, TSLIG1, CRTC2, CACUL1, DIS3L2, PREB, RNF185, BTN3A1, GRIPAP1, DSTYK, INTS3, TVP23C-CDRT4, SNX29, ZNF483, CCNB1IP1, AKAP9, RHOH, CRYZL1, TBC1D7, RMDN3, SDR39U1, TBC1D25, TMEM68, MED6, LTAP1, PFN1, RAB4A, REST, ACAA1, PDK1, EIF3L, FBXO21, ELF1, ZC3H14, KANSL2, PGS1, ABCD4, SRSF3, WBP1, ARID5B, DYM, ELMO2, EOLA2, GAB3, DOCK8, TBC1D32, SPATS2, TMCO6, HDAC10, ACP2, RFT1, HLA-E, TMEM161B, NEDD9, PSMA5, METTL1, DDX10, ATG4B, AKIP1, VPS8, EIF4G1, FLT3LG, MON2, POGLUT1, HNRNPA1L2, CRBN, MITD1, ATG5, FOXK2, BCL7B, SUDS3, THADA, ORMDL1, AVL9, LMAN2L, ST8SIA4, ZBTB20, SPIDR, USPL1, NOL9, NUP160, ZBP1, EIF2A, TEX264, ITGAE, SYNJ2BP-COX16, CCDC66, QTRT2, USP34, ANAPC16, ERBIN, TBC1D9B, PNKP, RPAP1, BTBD10, USP48, CDC14A, ECD, MEI1, SAMD3, ME2, ACAD10, RABGGTA, RFWD3, R3HDM1, BPTF, SAMD8, OXCT1, BCL2L13, SIRT2, CCM2, PIK3AP1, HM13, GNPAT, PARP15, BRD8, E2F6, SDCCAG8, ATF2, PCGF6, RB1CC1, TERF1, ATXN2, WDHD1, CD96, TACC3, SPG7, PCK2, CEP57, ARPC4-TTLL3, TBC1D31, TRAPPC8, TEX261, RTKN, PSMD4, ATP9B, HUWE1, WDR44, ANKS3, ANAPC5, PCED1B, PABPC1L, STAG2, FAM107B, ZNF638, CRYL1, UBR4, PAPOLG, TBCK, RANBP3, ERMARD, VEZT, CDKN3, EXOSC9, MCM3AP, NDUFB5, CD244, PTCD2, MYL12A, ZZZ3, HSCB, DDX54, PRMT7, UNG, NHERF1, TOR1AIP1, NUB1, NGLY1, CTSC, CSGALNACT2, SELENOO, ZCCHC7, CMC2, ZNF675, POLI, MRPL15, NNT, PLPP1, PEF1, DHX29, DCAF7, VTA1, RWDD3, POLD1, NMRK1, CHD1, RINL, ARID4A, MAPK14, SLC33A1, FLACC1, TEX10, CASP8, TMUB2, SIRAL2, ARHGAP25, DECR1, CEACAM21, AUP1, NUMA1, RIOK1, SNRPA1, MMD, WDR26, HACL1, TRANK1, SENP6, TBC1D1, NUP188, ZNF613, ZC3H11A, DCAF1, TDRD7, METTL4, TCF25, OPTN, ARIH2, HIF1A, ARHGAP15, PSPC1, IMMP1L, WDR11, SNAP23, LUC7L2, PPIL3, TTI2, TOR3A, SHOC2, RCBTB2, UBA2, GLB1, ABHD3, CORO1A, EXT2, ADPGK, MRPL13, DYRK1A, ANO9, GAPVD1, NRM, KNTC1, MBD1, REV3L, KDM4C, NOL11, IKZF1, MTMR6, DALRD3, PLXDC1, WASHC3, TAF2, TAF8, RPS6KB1, ZNF45, P2RX7, IQGAP2, AMT, GFM2, MECR, ZNF518A, NFIC, CAMKK2, FAM228B, ANKIB1, TSEN15, DAGLB, CNIH1, PIGP, TMEM106B, NFATC3, NDE1, TXNDC16, DDHD2, ENOSF1, TSC22D4, PCNX1, USP44, PTPN22, RCOR3, USP4, CSNK1D, ATXN3, AOAH, UBAC2, AUH, ZSCAN32, SNX16, ZBTB1, HYOU1, RSF1, FKBP7, RNF115, ETHE1, L2HGDH, SKP2, HELZ, RABL2A, IL32, EPHA4, EXOC7, TBCEL, ANKRD17, SFXN5, ANAPC4, DMTF1, DLST, ZNF438, APOL2, WDR43, GAK, TMEM165, SLC25A26, CYTH4, ADCK1, DNAJA2, ORC5, ACP1, GTF3A, LAT, SEC23A, NQO2, OGDH, RAPGEF6, SPATA13, GALNT11, SETD4, KRAS, VTI1B, FASTKD4, DERL2, TBCD, SEC31B, RNF111, MRPS25, AP3M2, ZNF567, GIN1, RRP12, MYBL1, CD44, PAK2, EXOG, ATRX, SP110, ARHGEF1, ETS1, LTBP4, SLC36A4, CAMK2G, RSRC2, MTERF4, TMEM120B, STARD9, SSB, KATNA1, BAZ2A, SUPT16H, COA1, IRF2, UBXN4, ISCU, SPIN1, ZNF573, KPNA5, RABEP1, BLTP1, GNLY, ATG3, CCDC159, PFKL, SECISBP2L, KLF12, SMC5, ANKRD36B, GRAP2, ARHGAP27, RAP1GAP2, OSBP, LCORL, RFC2, PRCC, TDP1, NLRC3, INTS4, CTNNBL1, GNPTAB, CEP152, WASHC1, SLC35E3, NIFK, SRP9, ERG28, HMGCL, ODF2L, CD8A, ATR, DNAJB14, OCIAD2, REXO4, PSMD9, RAB29, DGUOK, GALT, FBXW11, NAAA, RMDN1, FYB1, RDX, METTL23, TTLL1, GMIP, DENND5A, COP1, COG8, FAM120B, CD38, ATP5MG, FYN, RSPH3, MOV10, NAA60, GABPB2, NPRL3, PIK3R3, MICAL1, ARHGDIB, OSTC, WAPL, HJURP, CTSS, CDK5RAP1, RPS3, G6PC3, USP9X, SNX1, CD28, PI4KA, ZNF195, HAUS1, WDR45B, USP7, NFKBID, TASOR2, ELAPOR2, SOD2, BNIP2, STYXL1, USP25, HMOX2, SSR2, DTD1, CCSER2, HACE1, RBM6, BIN1, AP2A2, ARMCX5, ACSS1, TTC39B, NCOA6, SUCLA2, KIF3A, ZNF274, USP39, EDC3, SLC35D2, C2CD3, USP40, AGGF1, KARS1, DDX3X, CDPF1, PRRC2C, RIPK3, C1GALT1, CBFB, EEF2KMT, ZNF562, PREPL, DHRS4, PSMD14, CALCOCO2, TM2D2, SDHAF2, GSAP, BARD1, ZMYM2, ARPC2, MRPL55, FOXRED1, SUMF1, RIGI, SUPT20H, DTNBP1, TRAM1, ZNF792, FRYL, ATP2C1, RPS19, CMC1, MRPS18B, NAP1L4, FCRL6, GOLGA4, PTBP3, UMAD1, CDC6, IL6ST, MAP4K1, C9orf72, FAM204A, NCALD, B4GALT4, MECP2, EMC1, APBB3, SANBR, EEF1AKMT2, PDE4DIP, PHF3, BIRC6, HMCES, TESPA1, NDUFS8, NOSIP, DHRS4L2, GZMH, BAZ1A, NXPE3, LY75-CD302, ZNF692, RNF170, LDLR, HACD4, KCTD20, SRSF7, TMCC1, EVL, CLEC16A, ZBTB35, PTPN4, POLR2D, DCP1A, ARMC10, MORC3, RGS3, PPM1B, CCZ1B, ROCK1, IPO9, SLFN11, ZNF292, BLZF1, TK2, CEP43, CHFR, PARP1, FCGR2A, PRKCH, MOGS, SREBF2, TCTN3, N4BP2, ANKRD36, ATE1, TBC1D23, MFF, ACYP1, RFC1, MTMR3, TMEM131L, UBR5, TNFRSF14, PCM1, MARCHF2, GIT2, MED15, SEC22C, RAD51, INIP, BBX, NARS2, ERCC6L2, TADA2A, WRN, PPARA, SUGP1, EML2, SLC29A3, CCNYL1, UBE2C, SKAP1, ZC3H13, PARP8, MKKS, TRIM37, ALG13, TMOD3, OGA, MYSM1, ANKRD36C, SETDB2, PALB2, ZNF451, TBC1D5, SAP130, NIPBL, PATL2, FMO5, PIP4K2A, MSH3, DEK, IDNK, DLG1, TMEM209, KIAA0232, TCP11L1, ARL17A, DHRS7B, RAD51C, ACAP2, RHOT1, CHI3L2, ZEB2, CARD11, TAPBP, GSDMB, ZNF138, WDPCP, GOLT1B, GMDS, DGKD, MRPL43, GPHRB, TRIM4, N4BP2L1, DOP1A, PRKRA, EPG5, ARAP2, CLCN6, FAABTP, JMJD1C, PIGF, THEMIS, PIF1, RNF19A, BCAS3, MORF4L2, EIF5B, LARP4, ZNF611, DYNLL1, NIPAL3, DDX59, MR1, SLC35A1, MRPL42, SNRPN, FGR, NR2C1, PDS5A, RNPC3, EIF4A3, SMUG1, CABIN1, CLEC4A, METTL6, BORCS8-MEF2B, IL10RB, TSPAN14, UBP1, DDX56, AASDH, ARID4B, RAD54B, RGL2, HYCC2, GNB1L, AHI1, KANSL3, NEK1, CEP70, CNOT8, NDUFS1, TOR1AIP2, FLCN, CPNE1, REV1, KLRC4-KLRK1, GON4L, MED17, FANCG, ANKRD26, CD6, DPAGT1, CUL9, NUP88, HMGCR, PAFAH2, SLC12A6, LPIN2, ASCC2, CYB561D2, FLAD1, YTHDC2, TMEM63A, SLC25A35, CRTAP, BDP1, HEATR5B, NUP98, PTPRA, HSPE1-MOB4, DHFR, RAD17, RBM33, LCLAT1, XPO4, GMPR2, CDKAL1, NPL, QTMAN, TBCCD1, RLIG1, MAPKAPK5, RPTOR, PAFAH1B1, VPS39, SIDT1, RASGRP1, ABHD14A-ACY1, SLC68A1, PARP9, SASH3, ZNF585B, TDG, KLRK1, ACBD4, NVL, IFT52, MBNL1, ZC3HAV1, VPS11, PUS1, PCMT1, LGR6, S100PBP, ASL, DYNC1I2, REPS1, GALNT7, PFKP, PPID, RBM4B, MADD, DCTD, DDAH2, PPM1K, C11orf21, CSTPP1, BID, RBCK1, DCAF5, ATAD1, SYNGR2, MKLN1, RNF121, DPP8, ZNF85, NTPCR, MBTD1, ATXN7L1, MLH3, CMAS, RABEP2, TET2, FLNA, HIKESHI, ZBTB49, MED30, MINDY3, GTPBP10, EIF2AK4, MPPE1, KIF2C, ARHGAP17, PDLIM2, C10orf143, EIPR1, ZNF106, TTC14, GLG1, N4BP2L2, SLC43A1, TRAF3IP3, AGPAT4, KRIT1, MTRF1, DEPDC5, BPNT1, LSM14A, PNPT1, SYNE1, FBXO22, CCDC174, UBE4A, ZC3H15, KIZ, GCH1, FANCD2, TNRC6B, CCNI, ELOC, COPE, SLC39A11, PIM2, CAPN12, NSMCE4A, RLF, BBS4, BTN2A2, PSMD5, TTC21B, LUC7L3, ST3GAL1, PPP3CC, SP140, TNRC6C, PARN, FNBP4, XRRA1, HP1BP3, BFAR, GAMT, CARD8, CPSF7, PSTK, DEAF1, CD47, STX8, TM4SF19, PPOX, HEATR6, MEF2A, SLC6A6, AP4E1, MED27, JADE1, TMCO4, POC1B, NCOR1, SPNS1, SON, CHCHD7, RASSF4, RAP1B, CIRBP, KMT2C, PLAGL1, SRSF11, KIF13B, KPNA6, LARP1B, PTDSS1, UBXN2B, COQ3, FASTKD1, PRIMPOL, RPRD1A, ARL16, DDX60L, UEVLD, AP2M1, MCPH1, TIGAR, TRAPPC13, NUDT17, SLC25A38, TBC1D10C, TTC24, ANKRD13C, CSNK1G3, RAB28, BTBD7, ST6GALNAC6, PTER, RABEPK, NUP85, YJU2B, TRPC4AP, GMEB1, SCFD1, VPS13B, ACP6, ZNF875, PYHIN1, PPFIA1, MSN, GPR132, PUM2, NSRP1, GPR107, ANAPC7, CNOT1, SOAT1, AFTPH, DIPK1A, USP53, PABIR3, LRRC20, RASA1, CEP135, DOK1, GPBP1, NSD1, CARF, PSMC3, CWF19L1, FAM219B, NAXD, CEP192, DNMT3A, SLC38A12, PSME2, BTN2A1, UBE2Q2, ARHGEF18, DENND2D, CREM, BORA, TTC3, VPS53, NUCB2, SAMD9L, FOXP1, PIGB, FAM169A, TARS1, KLHL20, ATF1, ARHGAP10, FLOT1, JAKMIP2, C6orf62, ANXA2, ABI2, ACTR6, DCLRE1C, MBD6, NAA25, ANKRD10, SAFB2, RNFT1, MTF2, TMEM230, PDCD6, RSRP1, HSPD1, TMBIM6, RASA2, CYP20A1, RAD51D, NEDD1, CCT5, ZNF75A, SH3BP1, PLA2G6, DBF4, EPB41, LCP1, NSUN2, PGAP3, DIP2A, DCAF6, HSH2D, ELP3, SMYD3, STK4, FCMR, FBXO42, NBPF3, NUGGC, ANKRD12, TTC39C, EXOSC10, LTA4H, ZBTB38, CNPY3, AKAP13, EZH2, ZNF429, NCOA1, AP5M1, RANGAP1, RALY, FANCM, STRIP1, RANBP10, XPR1, ZNF512, SLC37A3, SWT1, TRIM38, LRRFIP1, POLH, PRPF18, CYTH1, MMS19, ZNF263, ZMYM6, TBC1D2B, ZMYND8, CNOT6, HLA-B, LMBR1L, TRMT44, UTP6, EIF2B4, POM121, APPBP2, LCP2, NIPA2, FTO, D2HGDH, RBM41, ZNF75D, XPO5, CNOT6L, GMFG, PRUNE1, SLC39A8, ACOX1, MKNK1, SYTL1, THEMIS2, PPP2R5C, CSNK1G1, JARID2, HDAC8, DENND4B, ZNF683, PPP6R3, RPS6KA1, TSPAN17, PRKD3, TIMM9, MTMR8, INPP5K, DLD, CELF2, CAPN7, P2RY10, BABAM2, PHF11, R3HCC1L, SLC9A8, NLRC5, SCP2, POLR3GL, STK38, MTMR14, STXBP3, SLC30A9, COX11, ATP6V1H, BLTP3A, EIF2B5, ADGRG5, CCDC152, TBC1D14, SH3KBP1, NKRF, ACIN1, SLAMF1, R3HDM2, FYRD1, NLRP1, DTNB, ELAC2, VCPKMT, MCU, KLHL24, ZFYVE27, EPC2, ZDHHC20, LETMD1, CCNT1, SLC38A9, FBXO8, TEN1, MLH1, PEX3, DNMT1, FCRL3, NPC1, TSPAN32, TRA2A, ELP2, ZNF140, APTX, AGAP4, PAIP1, RPN2, DNM2, PRMT9, EIF2B3, CAMTA2, NT5C2, HEXB, PLEK, XPC, NUP54, TTC17, PRPF40A, CYRIB, SNX14, POC5, NAPB, MRPL45, CNOT10, DRAM2, SETD5, IFT172, RPAIN, ITCH, DTX2, AFF4, PAAF1, BRD10, TPGS2, UBE3D, NAA16, WASHC4, TSFM, PHYKPL, KANTR, TPM2, ATP7A, PPP1R12A, BRCC3, RPS6KA5, RESF1, MTX2, DNAJA1, USP15, PRSS21, RIPK1, NFATC2IP, PIGS, MARK3, RRM2, SHMT1, TRA2B, TMTC3, PRDM4, UBA7, ARV1, ABCB8, HTT, PRPSAP2, LGMN, XPO6, ELMOD3, MLX, ATM, MAP3K7CL, MGA, ANK3, AP5Z1, TCEA1, PHF21A, BUD13, NDUFAF8, ZDHHC16, GLIPR2, FUZ, RBL2, CEP72, HEATR5A, PECR, TOP6BL, LTN1, RRM1, PTPN6, TMEM116
